Gene lists read by software from the paper's tables and supplementary files (Rummagene). Names were converted to human gene symbols, whatever the organism studied; row order is not kept.

Genes (15): HAUS1 HAUS2 HAUS3 HAUS4 HAUS5 HAUS6 HAUS8 MZT1 MZT2B NEDD1 NME7 TPX2 TUBGCP4 TUBGCP5 TUBGCP6
Column: 44318_2024_87_MOESM2_ESM.pdf-1-Protein_and_isoforms_thereof

Paper: PMC11099078
